Paper: PMC9077900
Source: Rummagene, which extracts columns of genes from supplementary tables. Genes are given as human symbols even where the study used another organism, and not in the table's order.

Column: 13321_2022_603_MOESM3_ESM.docx-0-Target; 13321_2022_603_MOESM3_ESM.docx-1-Target; 13321_2022_Article_603.nxml--Target
Caption: listed in Additional file 1: Table S1B were calculated using the rcdk package version (**3**)  Additional file 3: Fig. S1. Lollipop chart representing the F1 values of each target model for each method. Fig. S2. Box plots comparing the overall F1 values for the high and low hit percent target groups, with respect to (a) machine learning methods and (b) Target protein classes. Fig. S3. PCA of the Roche-Excape combined datasets for thefour targets (a) ABL1 (b) ADRB1 (c) AGTR1 (d) MAOA. Supplementary paragraph on Uniform Manifold Approximation and Projection (UMAP). Fig. S4. Umap of the Roche-Excape combined datasets for the six case studies. Table S4. Comparison of different performance metrics for the Excape models. Table S5. Comparison of different performance metrics for the combined Roche-Excape models
Genes (6): AGTR1 PTGFR ADRB1 MAOA PDE4D ABL1

Column: 13321_2022_603_MOESM2_ESM.docx-0-Gene_name; 13321_2022_603_MOESM2_ESM.docx-1-Gene_name; 13321_2022_603_MOESM2_ESM.docx-2-Gene_name; 13321_2022_603_MOESM2_ESM.docx-3-Gene_name; 13321_2022_603_MOESM2_ESM.docx-4-Gene_name
Caption: Only 10 targets showed a hit percent higher than **2**  Additional file 2: Table S3.A–E Comparison of different performance metrics for the Neural Networks, H2O, AutoGluon, RandomForest and AutoSklearn methods respectively
Genes (41): PPARG PTGFR CCKAR ADRA1A CHRM1 DRD1 ADORA1 SLC6A2 OPRK1 DRD2 ADRA2A MMP9 NR3C1 XDH CHRNA1 AR ACHE CHRNA4 PTGS2 ADRB1 ZAP70 OPRM1 GSK3B AGTR1 PDE3B HRH2 ADRB2 HRH1 CACNA1C ACE2 MAOA CHRM2 HTR1A CNR1 ABL1 ADORA3 GSK3A HRH3 HTR2A CDK2 SLC6A4

Column: 13321_2022_Article_603.nxml--Gene_symbol
Caption: can be seen from the number of actives and inactives for each dataset (Table **5**)  Overview of the activity and balanced accuracy values of the Roche, Excape and the Roche-Excape combined datasets for the six case studiesRocheAABL1ADRB1AGTR1MAOAPDE4DPTGFR
Genes (41): SLC6A4 ZAP70 OPRM1 HRH1 DRD2 CDK2 CHRM1 DRD1 PPARG CACNA1C AGTR1 ADRA1A ADORA1 MAOA NR3C1 ADORA3 HTR1A ADRB1 ESR1 CHRM2 HRH2 PTGFR CNR1 HRH3 ACE2 ABL1 GSK3A PTGS2 AR OPRK1 CHRNA4 HTR2A SLC6A2 ACHE GSK3B MMP9 CCKAR PDE3B ADRB2 CHRNA1 ADRA2A
